Paper: PMC2815755
Gene lists read by software from the paper's tables and supplementary files (Rummagene). Names were converted to human gene symbols, whatever the organism studied; row order is not kept.

Column: aging-01-979.nxml--Unnamed_0
Caption: Two circadian E box elements have been identified: CACGTG and CACGTT [**1**]  Position of the circadian E-box elements in the promoter regions (+/- 2000 nucleotides from major transcription starting site) of genes encoding major antioxidant enzymes. SOD - Superoxide dismutase; CAT - catalase; GPX - glutathione peroxidase; PRDX - peroxiredoxin; TXNRD - thioredoxin reductase; SESN - sestrinSOD1SOD2SOD3GPX1GPX2GPX3GPX4GPX6CATPRDX1PRDX2PRDX3PRDX4PRDX5PRDX6SESN1TXNRD1
Genes (17): CAT, GPX1, GPX2, GPX3, GPX4, GPX6, PRDX1, PRDX2, PRDX3, PRDX4, PRDX5, PRDX6, SESN1, SOD1, SOD2, SOD3, TXNRD1
